Paper: PMC13783826
Gene lists read by software from the paper's tables and supplementary files (Rummagene). Names were converted to human gene symbols, whatever the organism studied; row order is not kept.

Column: 13024_2026_988_MOESM2_ESM.xlsx-Supplemental_Table_2-GeneName
Genes (198): ACTA1 ACTG1 ACTR1A ACYP2 ANXA5 AP2A1 AP2B1 AP2S1 APP AQP4 ARL3 ATP1A2 ATP1B1 ATP5F1A ATP5F1B ATP5F1C ATP6AP1 ATP6V1B2 BIN1 C1QA C1QB C1QBP C1QC CACYBP CAMK2A CAND1 CAP1 CAPZA1 CAPZB CBR1 CCT2 CCT4 CD9 CFL1 CKB CLTC CNP CNTN1 COPB2 CRMP1 CRYAB CRYM DCTN2 DNM1 DPYSL2 DYNC1H1 EEF1A1 EEF1A2 EIF4A2 ELOB EPHX1 FARSA FARSB FAU FCGBP FTL GAN GAPDH GDA GFAP GNAO1 GNB1 GPX4 GSTM3 H2BC15 H4C1 HACD3 HBA1 HBB HNRNPA2B1 HNRNPR HPCA HSP90AA1 HSP90AB1 HSP90B1 HSPA12A HSPA1B HSPA2 HSPA5 HSPA8 HSPA9 HSPB1 HSPH1 IDH2 IDH3B IGLL1 IGLL5 INA KCNAB2 LMAN2 MAP1B MAP2 MAP6 MAPK1 MBP MDH1 MT-CO2 MYH10 MYH9 MYL12A MYL6 MYO5A NCDN NEFH NEFL NEFM NSF OPA1 P4HB PABPC1 PALLD PARK7 PCBP4 PCMT1 PDHB PFKM PFKP PGK1 PHGDH PLEC PLP1 PMVK PPP2CA PPP2R1A PPP2R2A PPP2R2D PPP3CA PRDX1 PRDX2 PRDX5 PRMT8 PRXL2A PSAP PSAT1 PSMC3 PTGDS PTGES3 PYGB RAN RHEB RPL10L RPL17-C18orf32 RPL23 RPL23A RPL27A RPL28 RPL36A RPL8 RPL9 RPS10-NUDT3 RPS11 RPS13 RPS14 RPS15A RPS16 RPS18 RPS19 RPS2 RPS20 RPS23 RPS3 RPS3A RPS4X RTN3 S100A10 SEC23IP SERPINH1 SH3GL2 SLC25A5 SNRPD1 SNTB1 SPTAN1 SPTBN1 STXBP1 SYN1 SYN2 TCP1 TF THY1 TMT1A TPM1 TPPP TUBA1B TUBA4A TUBA8 TUBB TUBB2A TUBB3 TUBB4A TUBB4B TXN UBC UBE2N UCHL1 VDAC1 VIM YKT6 YWHAH
